Paper: PMC12691180
Gene lists read by software from the paper's tables and supplementary files (Rummagene). Names were converted to human gene symbols, whatever the organism studied; row order is not kept.

Column: cancers-17-03765.nxml-Table_3-Gene
Genes (15): CCDC126 CYBB FGL1 GYPC HDGF IGFBP2 LRG1 MDK NAMPT NT5E PRL RETN SHBG SLC4A1 TSPAN18
